Paper: PMC9758802
Source: Rummagene, which extracts columns of genes from supplementary tables. Genes are given as human symbols even where the study used another organism, and not in the table's order.

Column: 12903_2022_Article_2583.nxml--Gene
Caption: VNN2 and neutrophils, five genes of integrins, ITGB2/CD18, ITGAL/CD11a, ITGAM/CD11b, ITGAX/CD11c, and ITGAD/CD11d, and 1**4**  Correlation between VNN2 and indicators of β2 integrin-dependent neutrophil adherence and migration in periodontitisRITGB2/CD18ITGAL/CD11aITGAM/CD11bITGAX/CD11cITGAD/CD11dICAM1ICAM2ICAM3ICAM4ICAM5F11RJAM3AGERFGAFGBFGGPLAURLAMC1VCAM1
Genes (14): ICAM1, F11R, PLAUR, ICAM2, ICAM3, ICAM5, AGER, LAMC1, JAM3, FGA, FGG, VCAM1, FGB, ICAM4
